Paper: PMC5003917
Gene lists read by software from the paper's tables and supplementary files (Rummagene). Names were converted to human gene symbols, whatever the organism studied; row order is not kept.

Column: fendo-07-00111.nxml--PDEs
Caption: Phosphodiesterases exist in over **1**  Characteristics of phosphodiesterases (PDEs)PDE1A12q13.217p14.3PDE2APDE3A11p15.2PDE4A1p31.319p13.115q11.2–q12.1PDE5APDE6A4p16.310q23.33PDE7A6q23.3PDE8A5q13.3PDE9APDE10APDE11A
Genes (13): PDE6C PDE8B PDE5A PDE3B PDE4D PDE4C PDE1B PDE4A PDE1C PDE7A PDE7B PDE4B PDE6B

Column: fendo-07-00111.nxml--Gene_s
Genes (11): PDE4A PDE11A PDE2A PDE3A PDE8A PDE10A PDE5A PDE1A PDE6A PDE7A PDE9A
